Paper: PMC12341588
Gene lists read by software from the paper's tables and supplementary files (Rummagene). Names were converted to human gene symbols, whatever the organism studied; row order is not kept.

Column: mmc4.pdf-1-LAMB3expressLAMiBo3_n_lSoERgPINE1_CDKN2A_SERPINE1
Genes (6): IGF2R, CDKN2B, CCL20, GDF15, CDKN1A, PLAUR

Column: mmc4.pdf-1-CDKN1A2
Genes (6): ICAM1, PLAUR, IGF2R, CDKN2B, GDF15, CCL20
